Gene lists read by software from the paper's tables and supplementary files (Rummagene). Names were converted to human gene symbols, whatever the organism studied; row order is not kept.

Genes (1986): AADAT, AANAT, AAR2, ABCB1, ABCB10, ABCB5, ABCB8, ABCC8, ABCD1, ABCF2, ABCG5, ABI1, ABO, ACAD8, ACKR4, ACOT6, ACOT7, ACP5, ACP7, ACSL3, ACSL6, ACSM5, ACSS2, ACTL7A, ACTN1, ACTR5, ADAM15, ADAM33, ADAMDEC1, ADAMTS10, ADAMTS14, ADAMTS16, ADAMTS2, ADAMTS4, ADAMTSL5, ADAT1, ADGRB1, ADGRG6, ADGRL1, ADIRF, ADPRM, ADRA2A, ADRA2B, ADRB1, AGBL1, AGER, AGFG1, AGR2, AGR3, AGXT, AHCY, AIRE, AJAP1, AKIP1, AKT1, ALAD, ALDH18A1, ALDOA, ALDOC, ALG8, ALK, ALPL, AMPD3, ANGEL2, ANKDD1B, ANKRD1, ANKRD22, ANKRD30BL, ANKRD44, ANXA11, AP1G1, AP1G2, AP3S1, AP3S2, APBA2, APELA, APOBEC3B, APOC2, APOC3, APOM, AQP1, AQP11, AQP5, AQP7, ARFGAP1, ARHGAP10, ARHGAP22, ARHGAP24, ARHGAP26, ARHGAP31, ARHGAP36, ARHGAP42, ARHGAP44, ARHGDIA, ARHGEF10, ARHGEF18, ARHGEF39, ARHGEF4, ARID3B, ARK2C, ARL11, ARL4D, ARL6IP6, ARMS2, ARPC2, ARPC4, ARRB2, ARSB, ASAH1, ASAP3, ASCL4, ASPA, ASPNAT, ATAD2, ATAD3A, ATAD3B, ATL3, ATOH8, ATOX1, ATP13A5, ATP5F1D, ATP5MF-PTCD1, ATP6V1H, ATP8A1, ATXN3, ATXN7L3, ATXN7L3B, AVPR1B, AXIN1, AZIN1, B3GALT2, B3GAT1, B3GNT7, B3GNT9, BACE1, BAG6, BANF2, BANP, BARX1, BASP1, BAX, BBOX1, BBS1, BCL11A, BDKRB1, BEST1, BEST4, BEX1, BIN1, BLCAP, BLNK, BLOC1S1, BMP5, BOLA1, BSPRY, BTBD9, BTN1A1, BTN2A1, C10orf105, C12orf57, C13orf42, C14orf132, C14orf180, C18orf63, C19orf18, C19orf81, C1QB, C1QC, C1QTNF6, C1orf116, C1orf122, C1orf146, C1orf185, C1orf216, C1orf226, C20orf144, C20orf173, C2orf72, C3orf49, C3orf80, C4B, C4orf50, C8orf58, C9orf153, CA12, CA3, CA6, CABLES2, CABS1, CACFD1, CACNA1H, CACNA2D3, CACNB1, CACNB2, CACNG3, CACNG7, CACNG8, CAD, CADM1, CALCA, CALM3, CALML4, CALML5, CAMKV, CAP1, CAPN13, CAPN2, CAPN5, CAPN6, CAPN8, CARF, CARMIL1, CARNS1, CASKIN2, CASP4, CASZ1, CATSPERH, CBL, CBLN4, CBX6, CBX7, CCDC106, CCDC124, CCDC160, CCDC172, CCDC18, CCDC182, CCDC183, CCDC198, CCDC28B, CCDC50, CCDC7, CCDC74A, CCDC74B, CCDC8, CCDC80, CCDC86, CCDC88B, CCDC97, CCDC9B, CCK, CCL13, CCL14, CCS, CCT7, CCT8L2, CD163, CD164, CD19, CD1A, CD300LD, CD37, CD63, CDC42EP4, CDH17, CDH22, CDHR3, CDKN1C, CDKN2A, CDO1, CDSN, CEBPZOS, CELA2A, CELA3B, CENPK, CENPN, CENPW, CEP126, CEP131, CEP290, CEP41, CEP44, CEP55, CEP89, CERS4, CFAP100, CFAP126, CFAP161, CFAP44, CFAP70, CFAP74, CFAP97D2, CFHR1, CGB7, CGREF1, CHCT1, CHD8, CHFR, CHL1, CHRDL1, CHRNB1, CHRNG, CHST11, CHST14, CIART, CIMIP2A, CIMIP4, CIPC, CIRBP, CIROZ, CITED1, CLASP1, CLCNKB, CLDN8, CLEC17A, CLEC18C, CLEC1B, CLEC7A, CLIC3, CLN3, CLPB, CLPP, CLPSL1, CLPTM1, CLRN1, CLSPN, CNDP1, CNGA1, CNGA2, CNGB3, CNNM3, CNOT10, CNOT3, CNP, CNPY2, CNTN2, CNTN3, COG1, COL12A1, COL17A1, COL9A1, COLGALT1, COLGALT2, COMMD4, COPG1, COPRS, COPS6, COQ10A, COQ8A, CORIN, CORO1A, CORO7, CORO7-PAM16, COX5B, COX8A, CPE, CPNE9, CPSF1, CPSF6, CPXM1, CPXM2, CPZ, CRACR2A, CRB3, CRISPLD1, CRLF1, CRNN, CRY2, CRYBB1, CRYBG1, CSF1, CSMD2, CSPG5, CST1, CST11, CST8, CSTF2, CTC1, CTDP1, CTDSP1, CTDSP2, CTHRC1, CTIF, CTRB1, CTXND1, CUEDC1, CWH43, CXCL16, CXCL5, CXCL6, CXCR3, CYB5D1, CYBA, CYBB, CYFIP2, CYGB, CYP20A1, CYP2C19, CYP2C9, CYP2W1, CYP3A7, CYP4A11, CYP4F12, CYP4Z1, CYS1, DACT3, DAOA, DAPK2, DBN1, DCAF12L1, DCAF4L2, DCDC2, DCHS1, DCTN3, DCXR, DDR1, DDX19A, DDX20, DDX28, DDX47, DDX50, DECR1, DEFA6, DEFB118, DEFB132, DEFB136, DENND4C, DENND5A, DGAT1, DGCR8, DGKD, DHRS4, DHRS4L2, DHX30, DHX37, DIO3, DIRAS3, DISP3, DLEU7, DLX1, DLX6, DMAC2, DMWD, DNAH5, DNAH8, DNAJB2, DNAJC9, DNMBP, DNMT3L, DOC2A, DOCK2, DOK5, DPPA5, DPY19L1, DPYSL2, DRC3, DRD3, DRD5, DRGX, DSCAML1, DSEL, DUS3L, DUSP12, DUSP23, DUSP6, DUXB, DVL1, DVL3, DXO, DYNLL2, DYNLRB1, E4F1, EBF3, ECEL1, ECHS1, ECM1, ECSIT, EDDM3A, EDN2, EEF1B2, EFCC1, EFHC1, EFNA1, EFNA2, EFNA5, EGFL6, EGFL7, EGR2, EGR3, EHD2, EHF, EIF3M, EIF4E, EIF4E1B, EIF4EBP2, EIF4H, EIF5AL1, ELOA, ELOB, ELOVL7, EMC1, EMC10, EMC3, EMC4, EMC6, ENGASE, ENPP6, ENTHD1, ENTPD6, ENTPD7, ENTR1, EPB41L3, EPG5, EPHA10, EPHB4, EPHB6, EPM2A, EPX, ERBB3, ERI3, ERN2, ERP27, ETNPPL, ETV2, EXOC4, EXOSC2, EXOSC5, EXOSC9, EYA1, EYA3, F2R, F2RL1, FABP1, FAIM2, FAM110A, FAM120A, FAM120C, FAM131C, FAM174A, FAM177B, FAM180A, FAM180B, FAM204A, FAM20C, FAM217A, FAM234B, FAM43B, FAM76A, FAM81B, FAM9A, FANCD2, FARS2, FASTKD4, FAXDC2, FBLN7, FBN3, FBRS, FBXL12, FBXO10, FBXO25, FBXO4, FBXO5, FCGBP, FDX2, FEM1A, FER, FERMT3, FFAR2, FFAR4, FGF17, FGF18, FGF5, FGF9, FGFRL1, FGGY, FGL1, FGL2, FHL3, FHL5, FIBCD1, FIZ1, FLG, FLRT1, FLT4, FNDC8, FNIP1, FOXA3, FOXB1, FOXC1, FOXE1, FOXE3, FOXJ1, FOXL2, FOXRED2, FREM3, FRG2C, FSD1L, FSIP1, FSTL1, FTO, FUCA1, FUNDC1, FURIN, FUT2, FUT9, FXYD5, FYB2, FZD2, FZD8, GAA, GAB4, GABARAPL1, GABRA6, GABRE, GALE, GALNT18, GAN, GATA3, GBA1, GBF1, GBP3, GCA, GCC1, GCDH, GCKR, GCNT3, GCSAML, GDF7, GFAP, GGT1, GGT6, GH2, GHRL, GINS2, GJA9, GJB6, GLDC, GLI2, GLO1, GLS2, GLTPD2, GNB2, GNB5, GNG10, GNG3, GNG4, GNGT2, GOLGA3, GOLGA7B, GOLGA8T, GOLM1, GOLPH3, GOSR1, GP2, GPAM, GPBAR1, GPD1L, GPD2, GPM6A, GPM6B, GPR139, GPR160, GPR162, GPR25, GPR39, GPR52, GPRASP3, GPRC5A, GPS1, GPT, GREM1, GRIN1, GRINA, GRTP1, GRXCR1, GRXCR2, GSC, GSDME, GSG1L, GSTA3, GSTM2, GSX1, GTF3C1, GTPBP2, HAPLN2, HAS1, HAUS1, HAUS3, HBB, HBD, HBQ1, HCN3, HDAC3, HDGF, HEBP1, HECTD3, HECTD4, HELB, HELZ2, HEPACAM, HEPH, HEPN1, HERC6, HES2, HES5, HHATL, HIPK4, HIVEP2, HIVEP3, HJURP, HJV, HLA-DRA, HLA-F, HMG20B, HMGCL, HMOX2, HNF1B, HNRNPA0, HNRNPA2B1, HNRNPH1, HNRNPUL1, HOMER3, HOXA1, HOXA2, HOXC10, HOXC11, HOXC9, HOXD10, HOXD12, HOXD8, HP1BP3, HPCAL1, HPGD, HPS1, HR, HRAS, HRCT1, HSH2D, HSPA12A, HSPA1A, HSPA8, HSPB1, HSPB9, HTR2B, HTR3B, HTR3C, HTR3E, HTR4, HUNK, HUWE1, HYAL2, IDE, IDS, IER2, IER3, IFFO2, IFITM10, IFITM2, IFITM5, IFNA6, IFNL1, IFT38, IFT43, IFT54, IFT74, IGF2, IGFL4, IGIP, IGLON5, IGSF10, IGSF21, IKZF2, IL17RB, IL17RE, IL18RAP, IL19, IL1A, IL20RA, IL37, IL4R, ILDR1, INF2, INHBB, INHBE, INKA2, INO80, INO80E, INPP4A, INPP5A, INPPL1, INS-IGF2, INSM1, INSYN1, IQCH, IRF2BPL, IRF6, IRGM, ISLR2, ITGA3, ITGB1BP2, ITGB2, ITK, ITM2A, ITPKA, ITPRID2, IZUMO1, JAG2, JARID2, KANK4, KATNAL1, KATNB1, KBTBD11, KCNA2, KCNB1, KCNC3, KCNC4, KCNE5, KCNG1, KCNH3, KCNIP1, KCNJ10, KCNMB4, KCNN1, KCNQ2, KCNQ5, KCNT2, KCTD1, KCTD11, KCTD21, KDELR3, KDM2B, KERA, KHDC3L, KHDRBS1, KHK, KIAA1217, KIAA1549L, KIAA1958, KIF12, KIF13B, KIF22, KIF27, KIF2C, KIFC2, KIFC3, KIR2DL1, KIR3DL2, KISS1, KLC2, KLF10, KLHDC9, KLHL32, KLK2, KLK4, KLK8, KPNA2, KRABD4, KREMEN1, KRT13, KRT14, KRT19, KRT25, KRT28, KRT5, KRT6C, KRT7, KRT79, KRT85, KRTAP10-12, KRTAP12-3, KRTAP19-3, KRTAP20-1, KRTAP20-3, KRTAP22-1, KRTAP27-1, KRTAP29-1, KRTAP5-11, KRTAP5-3, KRTAP6-1, KRTAP6-3, KRTAP9-7, KXD1, KYAT1, KYAT3, L3HYPDH, LAIR1, LAMA1, LAMA5, LAMC3, LAMP3, LAMTOR5, LARGE1, LARP1B, LARP4, LASP1, LBX1, LCA5, LCN9, LDB1, LDB2, LDLRAD4, LENEP, LENG8, LGALS14, LGALS16, LGI3, LHFPL2, LHFPL5, LHX1, LHX5, LILRA5, LILRB2, LIM2, LIMCH1, LIN7B, LINC02210-CRHR1, LINGO4, LIPA, LMBRD1, LMF1, LMF2, LMNTD2, LONRF3, LOXL3, LPAR4, LPO, LPP, LRFN1, LRIG1, LRIG3, LRPPRC, LRRC14B, LRRC43, LRRC49, LRRC55, LRRC66, LRRFIP2, LRRN1, LRRN4CL, LRTM1, LRTM2, LSM14B, LSM3, LSS, LTBP1, LTC4S, LY6D, LYAR, LYNX1, LYPD4, LYPD6B, LYRM9, LYSMD1, MAB21L2, MAD2L1BP, MAD2L2, MAF, MAFB, MAGEA12, MAGEA6, MAGEB1, MAGEB16, MAGEB5, MAGED2, MAGI2, MAGIX, MAMDC4, MANF, MAP1B, MAP1LC3C, MAP2K5, MAPK13, MAPK4, MAPK8IP3, MAPRE3, MARK2, MAS1, MASP2, MAST1, MATN2, MAZ, MB, MBNL3, MBTD1, MC1R, MCF2L, MCL1, MCM10, MDH1B, ME3, MED15, MEDAG, MEIKIN, MFRP, MFSD1, MFSD6, MGAT5, MGMT, MGP, MICA, MICAL1, MICAL2, MICB, MIEF2, MINDY1, MIP, MIPOL1, MIS18A, MKNK2, MLLT6, MMP15, MMP24, MMS19, MOB4, MORN3, MOXD1, MPEG1, MPG, MPP7, MPPE1, MPPED2, MPV17, MRGPRG, MRGPRX3, MROH2B, MRPL20, MRPL21, MRPL40, MRPL9, MRPS18B, MSL1, MSTO1, MSX1, MTMR1, MTMR14, MTNR1A, MTRF1L, MTUS1, MUC16, MUC5AC, MUCL1, MXD4, MXRA5, MYBBP1A, MYCBP2, MYEOV, MYF6, MYH13, MYH7, MYH7B, MYH9, MYL2, MYL3, MYL6, MYO1C, MYO1D, MYO3A, MYO5C, MYO6, MYO7A, MYOCOS, MYSM1, MZT2B, NAA15, NACA, NACC2, NAIF1, NANOGNB, NANOS2, NAT10, NATD1, NAV1, NBPF3, NBPF6, NBR1, NCAM1, NCAPG2, NCBP2, NCCRP1, NCS1, NDE1, NDP, NDUFA7, NDUFAF8, NDUFB11, NDUFS3, NDUFS7, NDUFV1, NEBL, NECAP2, NECTIN1, NEDD4, NELL2, NEU3, NEUROG2, NF1, NFASC, NFATC4, NGF, NHSL3, NID2, NIPAL3, NKD1, NLE1, NLGN4X, NLRX1, NMUR1, NOC2L, NOL4L, NOTCH1, NOTCH3, NOTO, NPAS2, NPBWR2, NPC1, NPFFR1, NPHP4, NPM3, NPY4R2, NPY5R, NR4A1, NRBP2, NRG3, NSFL1C, NSMCE4A, NSUN7, NTHL1, NTN4, NUDT14, NUDT3, NUMBL, NUP210, NUP93, NUPR1, NVL, NXF1, NXPE1, NXPH4, NYNRIN, NYX, OASL, OBSL1, OGFOD2, OGFR, OLA1, OPA1, OPALIN, OPRK1, OPTN, OR10A3, OR10K1, OR13H1, OR14A2, OR1A1, OR1I1, OR1L6, OR2A25, OR2A5, OR2B2, OR2C1, OR2D3, OR2L2, OR2M4, OR2T33, OR2T6, OR3A1, OR4C5, OR4F5, OR4S2, OR51A7, OR52B6, OR52M1, OR56A1, OR5A2, OR5M11, OR6N1, OR6N2, OR8B8, OR8J3, OR9A4, OR9K2, OSBPL9, OSER1, OTOG, OTOP3, OTOR, OTUD7B, OTX1, OXT, P2RX1, P2RY11, P2RY12, P2RY13, P2RY4, PABPC1, PABPC4, PACSIN1, PADI1, PAEP, PAFAH1B3, PAIP2B, PAK1, PAK1IP1, PAK3, PALMD, PANK1, PAPPA2, PAPSS1, PARP16, PARVB, PASK, PAX3, PAX4, PAX8, PCARE, PCBD1, PCDH12, PCDH9, PCDHB10, PCDHB14, PCDHB2, PCDHGB3, PCF11, PCGF2, PCGF3, PCIF1, PCNX1, PCNX2, PCP4, PCSK1, PCSK4, PCYOX1L, PDCD1LG2, PDCD6IP, PDE1C, PDE4A, PDE4C, PDE4D, PDE6B, PDE8A, PDE8B, PDK2, PDLIM2, PDLIM5, PDZD11, PDZK1, PEG3, PEPD, PFAS, PGAP3, PGBD5, PGRMC2, PHETA2, PHF11, PHKG1, PHPT1, PHYKPL, PI16, PIGL, PIGQ, PIK3R1, PIK3R3, PIM1, PIP, PIP4P1, PJA2, PKD1L1, PKHD1, PKM, PKNOX2, PLA2G12B, PLA2G4D, PLA2G4E, PLA2G6, PLCD3, PLCD4, PLCE1, PLD6, PLEKHA5, PLEKHF1, PLEKHG7, PLEKHH1, PLET1, PLIN1, PLK3, PLPP2, PLXNC1, PMCH, PMF1-BGLAP, PMIS2, PNLIPRP3, PNMA5, PNMA8A, PNMA8C, POC1B, POLA1, POLD1, POLE, POLI, POLK, POLR1A, POLR2D, POLR2F, POLR2J3, POMC, PON2, POU3F3, PPBP, PPFIA4, PPIC, PPP1CB, PPP1R12A, PPP1R14A, PPP1R18, PPP1R1B, PPP1R36, PPP1R9B, PPP4C, PPP4R2, PPT2, PPY, PRAC1, PRB3, PRDM16, PRDX1, PRG3, PRH2, PRICKLE3, PRKAA1, PRKCD, PRKD3, PRKDC, PRNP, PROB1, PROC, PROP1, PROX1, PRPF4, PRPF40A, PRPF40B, PRPH, PRPSAP2, PRR14L, PRR23E, PRR36, PRR5, PRR7, PRR9, PRSS22, PRSS36, PRSS37, PRSS53, PRSS56, PRXL2B, PSD2, PSD3, PSG4, PSG6, PSG8, PSMB6, PSMC2, PSMD8, PSMD9, PSMF1, PTBP1, PTCH2, PTCHD1, PTF1A, PTGDS, PTGER4, PTGES3, PTGIS, PTK6, PTN, PTPN5, PTPN6, PTPRF, PTPRH, PTPRM, PTPRR, PTPRS, PURG, PVALEF, PYGB, PYGO2, QSOX1, RAB11FIP3, RAB19, RAB24, RAB3A, RAB42, RAB4A, RAB9B, RABAC1, RAD23A, RAD51AP1, RAD54B, RAI14, RALGPS2, RAN, RANGRF, RAP1GDS1, RAPGEFL1, RAPH1, RAPSN, RASGEF1B, RASGRP2, RASL10A, RASL11A, RASSF6, RAVER1, RAX, RBFOX2, RBP2, RBPMS, RCAN1, RCAN3, RCHY1, RCOR1, RDH8, RDX, RECQL5, REEP6, REG1A, REG3A, REG3G, RELL1, REPIN1, RERE, RFC4, RFTN1, RFX1, RFXANK, RGS20, RGS4, RGS6, RHBDD3, RHBDL2, RHCG, RICTOR, RILPL1, RIPOR3, RMND1, RNASE1, RNASE10, RNASE11, RNASE12, RNASE6, RNF103, RNF126, RNF145, RNF152, RNF157, RNF166, RNF207, RNF208, RNF212B, RNF225, RNF26, RNF31, RNF34, RNF38, RNF4, RNF6, ROBO3, ROMO1, ROR2, RP1L1, RPE65, RPL13, RPL17, RPL3, RPL31, RPL35, RPL36, RPL39, RPL7A, RPLP2, RPP30, RPS10, RPS3, RPS7, RPTOR, RREB1, RSPH14, RTL6, RTP5, RTTN, RUNDC1, RUVBL1, S100A13, S100A14, S100A16, S100A3, S100A7A, S100A8, S1PR2, SAA1, SAA2, SAP130, SAP30, SARDH, SATB1, SCAND1, SCG5, SCGB1A1, SCGB2A1, SCHIP1, SCML4, SCN4A, SCNN1B, SCNN1D, SCO2, SCRG1, SCRIB, SCRN3, SCUBE1, SDK1, SDR42E2, SEC23A, SEC24C, SEC31A, SELENOO, SEMA5A, SENP5, SERHL2, SERINC4, SERP1, SERPINA10, SERPINB1, SERPINB5, SERTAD3, SERTM1, SETX, SFRP5, SFT2D3, SGCD, SGCZ, SGPL1, SGSM2, SH2B1, SH2D3A, SH2D4A, SH3GL2, SH3GLB1, SHISA4, SHISAL2B, SHLD1, SHROOM2, SIAH3, SIGLEC10, SIGLEC15, SIM2, SIRT3, SIRT7, SIVA1, SIX6, SKI, SKIC8, SKP1, SLAMF9, SLC10A1, SLC10A4, SLC16A6, SLC1A5, SLC22A12, SLC22A16, SLC25A1, SLC25A16, SLC25A19, SLC25A23, SLC25A39, SLC25A40, SLC25A46, SLC25A6, SLC26A5, SLC27A1, SLC27A3, SLC32A1, SLC35B1, SLC35F3, SLC35G1, SLC38A11, SLC38A6, SLC38A8, SLC38A9, SLC39A13, SLC39A14, SLC4A11, SLC4A2, SLC4A7, SLC4A9, SLC50A1, SLC5A4, SLC60A2, SLC61A1, SLC68A1, SLC6A14, SLC6A2, SLC6A8, SLC75A1, SLC7A4, SLC7A9, SLC8A3, SLC9A5, SLC9A8, SLCO1C1, SLN, SLURP2, SLX1B, SLX4, SMAD7, SMARCA4, SMARCC2, SMARCD2, SMCO2, SMG6, SMG8, SMIM2, SMTN, SMTNL1, SNAP47, SNAPC2, SNAPC3, SND1, SNRPD3, SNRPN, SNTA1, SNX12, SNX27, SNX29, SNX8, SOAT2, SOWAHA, SP5, SP7, SPACA4, SPANXN4, SPATA13, SPATA20, SPATA31F3, SPATA4, SPATA45, SPATA46, SPDEF, SPDL1, SPDYC, SPG7, SPINK14, SPINK8, SPMAP2, SPMIP1, SPP2, SPR, SPRR2G, SPRYD4, SPSB3, SPSB4, SRD5A1, SREBF2, SRF, SRP19, SRP68, SRPX, SSBP3, SSC5D, SSTR4, SSX1, ST3GAL1, ST6GAL1, ST6GALNAC1, ST6GALNAC6, ST7L, ST8SIA5, STAC, STAT3, STIP1, STK24, STK35, STK38, STK40, STOML2, STPG4, STX18, STX1A, STXBP5L, SUGCT, SULT1A1, SUN2, SUSD5, SUSD6, SV2A, SYBU, SYCE1L, SYDE1, SYK, SYNC, SYNDIG1L, SYNJ1, SYP, SYT3, SYT4, TAAR5, TACC1, TACC2, TACR2, TAF11, TAF13, TAF15, TAF1B, TAF1C, TAF1D, TAF4, TAF5L, TAF6, TAF6L, TAF7L, TANC2, TAOK2, TARBP2, TATDN2, TBC1D13, TBC1D14, TBC1D21, TBC1D22B, TBL3, TBX1, TC2N, TCEANC, TCF4, TDRD12, TEAD2, TECR, TENT5C, TES, TESK1, TET1, TEX10, TEX11, TEX13D, TEX19, TEX29, TEX47, TEX52, TEX54, TFAP2B, TFF1, TFF3, TG, TGM4, TGS1, THADA, THBS4, THOC3, THOC7, TIGAR, TIMM44, TIMM8A, TIMP4, TIPE2, TIRAP, TJAP1, TJP1, TKFC, TKT, TLE6, TLL1, TLR3, TLX3, TM7SF2, TM9SF2, TMCC3, TMEM106A, TMEM108, TMEM140, TMEM143, TMEM158, TMEM171, TMEM181, TMEM212, TMEM215, TMEM219, TMEM221, TMEM272, TMEM31, TMEM51, TMEM80, TMEM89, TNF, TNFRSF10A, TNFRSF10C, TNFRSF11A, TNFRSF1A, TNFRSF21, TNFSF12, TNFSF12-TNFSF13, TNFSF18, TNIK, TNIP1, TNNT1, TOMM40, TOMM5, TP53BP2, TP53I13, TP73, TPD52, TPD52L3, TPMT, TPPP, TPRX1, TPST2, TRAM2, TRAPPC1, TRAPPC2B, TRAPPC2L, TRAPPC3L, TREM2, TREML2, TRH, TRIB1, TRIB2, TRIM15, TRIM28, TRIM39, TRIM45, TRIM5, TRIM58, TRIM6, TRIM8, TRIOBP, TRIP6, TRMT10B, TRPC3, TRPC7, TRPM3, TRPV3, TRRAP, TSHZ1, TSNARE1, TSPAN15, TSPO, TST, TTC24, TTC38, TTC8, TTLL7, TUBA8, TUBB, TUBGCP6, TXNDC11, TYMP, TYRO3, TYRP1, TYW1B, UBASH3B, UBE2D4, UBE2J2, UBE2O, UBE2QL1, UBE2V2, UBE4B, UBFD1, UBXN7, UFC1, UFM1, UGT1A9, UMOD, UNC13A, UNC13C, UNC45A, UNC45B, UNC5C, UNC5D, UPF1, UQCRH, USE1, USP10, USP22, USP32, USPL1, UTF1, UTP23, VAMP5, VANGL2, VIPAS39, VKORC1, VOPP1, VPS13D, VPS25, VPS37A, VPS39, VPS53, VTA1, VWA3A, VWA5A, WAC, WAS, WDR24, WDR38, WDR4, WDR83, WDR88, WDR89, WDR91, WEE1, WFDC10B, WFDC11, WFDC9, WIPI1, WLS, WNT10A, WNT8A, WNT9A, WNT9B, WTAP, WTIP, XAGE3, XCR1, XIAP, XPNPEP1, XPO5, XPO6, XYLT1, YBEY, YDJC, YIPF1, YPEL2, YWHAE, YWHAZ, ZAR1, ZBTB26, ZBTB4, ZBTB7B, ZC3H7B, ZC3H8, ZCCHC2, ZCCHC4, ZDHHC1, ZDHHC11B, ZDHHC18, ZDHHC22, ZDHHC4, ZDHHC5, ZDHHC8, ZFAT, ZFHX3, ZFP37, ZFPM2, ZFYVE27, ZIC1, ZIC3, ZKSCAN1, ZKSCAN5, ZKSCAN7, ZNF101, ZNF17, ZNF205, ZNF207, ZNF215, ZNF25, ZNF266, ZNF28, ZNF280B, ZNF287, ZNF343, ZNF358, ZNF362, ZNF382, ZNF395, ZNF408, ZNF462, ZNF487, ZNF524, ZNF528, ZNF557, ZNF559-ZNF177, ZNF570, ZNF625, ZNF627, ZNF662, ZNF665, ZNF672, ZNF689, ZNF704, ZNF706, ZNF747, ZNF771, ZNF804B, ZNF83, ZNF852, ZNHIT2, ZNRF1, ZSCAN18, ZSCAN31, ZSCAN4, ZYX
Column: ijbsv19p2740s2.xlsx-Sheet1-Unnamed_1
Caption: Supplementary table 4  Click here for additional data file

Paper: PMC10266073 (part 2 of 3)
